Gene lists read by software from the paper's tables and supplementary files (Rummagene). Names were converted to human gene symbols, whatever the organism studied; row order is not kept.

Genes (5): RPS16 RPS24 RPS28 RPS27 RPS5
Column: cs5c00158_si_001.pdf-0-S2

Paper: PMC12012830
